Paper: PMC2901320
Source: Rummagene, which extracts columns of genes from supplementary tables. Genes are given as human symbols even where the study used another organism, and not in the table's order.

Column: 1471-2164-11-388.nxml--KRAB_factor
Caption: was used to classify enriched genes of either higher or of lower expression in CD3**4**  Expression of HOX genes is enriched in CD34+ cellsHOXA5HOXA9HOXB5HOXA3HOXA10HOXC4HOXB4HOXA6HOXB2HOXC13
Genes (16): ZKSCAN7, ZNF112, ZNF136, ZNF14, ZNF165, ZNF175, ZNF195, ZNF20, ZNF212, ZNF22, ZNF282, ZNF3, ZNF324, ZNF426, ZSCAN16, ZSCAN26

Column: 1471-2164-11-388.nxml--Unnamed_0
Caption: was used to classify enriched genes of either higher or of lower expression in CD3**4**  Expression of HOX genes is enriched in CD34+ cellsHOXA5HOXA9HOXB5HOXA3HOXA10HOXC4HOXB4HOXA6HOXB2HOXC13
Genes (10): HOXA10, HOXA3, HOXA5, HOXA6, HOXA9, HOXB2, HOXB4, HOXB5, HOXC13, HOXC4
